Paper: PMC9241446 (part 33 of 50)
Source: Rummagene, which extracts columns of genes from supplementary tables. Genes are given as human symbols even where the study used another organism, and not in the table's order.

Column: DataSheet_1.xlsx-Supplementary_file_1-Unnamed_119
Caption: R-packages limma (28) and clusterProfiler (29) respectively. The gene set libraries for GSEA ( **Supplementary File 1**)  Gene set library for GSEA  Click here for additional data file
Genes (347): PFAS, PIN1, SEC22B, HDAC2, MRPS6, TBC1D10A, TMEM14A, CD3E, MACROH2A1, OR5AS1, NPY, WNT7B, PTPRM, SH3BP4, DDB1, MFN1, IKBKG, NFATC4, TBX4, ATP5PO, PTGER1, COPS9, NR1H3, PLCB4, CSK, VHL, LOXL4, CSNK1G1, RB1CC1, HEYL, NELFCD, WNT6, HEXB, CACTIN, CSPG5, S100A8, RAB8A, HEY2, PLCB1, MRPS14, F2RL1, HCN2, SBNO2, FGF23, SEC23IP, CHUK, BCLAF1, PDCD4, LOXL2, PARK7, LIG4, NPR1, ATG16L1, STK38, SCNN1A, GPC1, USH1C, MPDZ, GAS6, TNP2, CCL5, MYH10, PCDHB13, RAD51, DAB2IP, WHRN, CTDP1, FYN, PDLIM7, WIPF3, BTG2, ZFP36, CACNG3, NRBP2, RANBP1, XPO1, PC, HRAS, ELMO1, SACK1G, ADRB2, AKR1B1, ADM2, LILRA5, LAIR1, TOR4A, TNFRSF1B, WIPF2, PLXNB3, PLXNB2, LCLAT1, CD74, PDPK1, RRAS, TGFA, CRAT, TAP1, CLOCK, CD81, MET, PXN, RRS1, DRC4, PITX3, ACVRL1, GSK3B, PSMB5, WT1, BRSK1, PTPN5, POLR1C, ROR1, STAT4, TOR1AIP1, ADIPOQ, CCL14, SPSB2, MALT1, PSMB1, DRD2, CPN2, RAC1, HKDC1, MEF2C, PSMD14, SNRPF, FGB, SYNE1, FOXP3, TNKS2, NR6A1, HGF, JAK2, EIF2B4, STRAP, STAT1, MAP3K1, LBP, LYZL6, NOS3, HMG20A, GABRG1, MAP1LC3B, ZNF233, TSPO, ATP1A4, NCKAP1, NRAS, ABL1, MAPK3, ATP6V1D, CD24, EFEMP2, UBA52, STAT2, SLC4A3, CASP6, PRAME, CAMK2A, SHARPIN, CCNE1, ELP1, SEMA5A, ELOVL5, TMPRSS2, NOS1, PTPN6, GSS, ITPR1, ATAT1, INHBC, RAB6B, CASP8, CBY1, SKOR2, PSMB8, POLD2, UBE2E2, SOCS1, PLEKHG2, SLC25A2, TJP1, JAK3, MCFD2, DVL2, STAT3, NTF4, BTAF1, SEC14L3, TEKT4, SORL1, FBXO7, SLA, PIK3R2, UTP3, CCL15, TBC1D3B, AKAP8L, CXCR4, ZDHHC7, PDGFRA, POU2AF1, ATL2, CD36, MBD1, KCTD20, PSMB4, ECT2, TCF7L1, CTNND1, CCL16, TACC3, RAB34, F2, PCSK4, HAUS3, PLA2G12B, MCL1, TAF12, NLGN1, TBX18, BIRC2, MTM1, MRPL24, NUP43, PKP1, ENPP7, PSMA1, CBR3, NPNT, MYLK2, FPR3, PSMA8, ZNF471, TMED2, ATP5F1D, PPP2CB, ZDHHC22, ALMS1, PLCB2, ALS2, GAK, FAM20C, BLZF1, FAM13A, PELI2, PARP9, ATP6V1G1, EIF4A3, EIF3E, PTTG1, SLC17A6, MEF2D, PSMA7, TVP23B, ING4, IL17D, PHACTR2, CPSF4, CEACAM6, NOL3, CDKL3, BCL2L11, RND2, PSMD11, PIK3CB, IL3, ATXN3, TRIB3, ERBB2, EIF4A1, PYGL, BCAP31, CTSV, RNF126, RNF19A, NLRP13, CBS, DLG1, PSMB7, PSMB3, RYR2, PLCB3, CDKN1B, BCL2L10, PRRX1, ATP5MC2, NDUFA2, KIF26A, PSMA2, PIK3R5, F10, CDKN1A, HYAL2, ROBO1, GM2A, IKBKB, CD80, NECTIN1, YTHDC2, MIA3, TNF, CCND1, TMEM229B, TYMS, NR1H2, HDAC6, NDUFA5, AGO2, TNFRSF10D, ODAM, MED16, RPS27A, AGO3, SRC, CDK5R1, WNT7A, RPS13, OR11H4, GPER1, PPP1CA, CXCL12, CAMKK2, FGFR1, PPARA, WDR12, LDLR, CCT4, ALK, ANG, ARHGEF16, ROCK2, MAPKAPK2, AURKA, RARRES2, CSF3, HACL2, LY6E, CCND2, ZIC1, KAT7, ZNF350, NDUFV2, PSMB6, STK4, PPFIA4, FIP1L1

Column: DataSheet_1.xlsx-Supplementary_file_1-Unnamed_120
Caption: R-packages limma (28) and clusterProfiler (29) respectively. The gene set libraries for GSEA ( **Supplementary File 1**)  Gene set library for GSEA  Click here for additional data file
Genes (337): RAB40A, H2BC3, CTNNB1, DDX46, KLF4, EFS, CD40, KRAS, ICOSLG, ROR2, PTGER2, FAS, AGO1, FAH, TNC, PLPPR3, CD3D, TRIP12, SLIT2, CASP9, CTF1, IGFBP5, SETD7, NDUFA1, PTGS2, ATP1A4, GCH1, TNFRSF10B, ZNF345, PCDHB12, CSMD3, MAP4K5, MAN1A2, POLR1D, RYR1, DVL3, APH1A, CD70, PSMB1, PSMA4, CCND1, PROX2, FAM13B, ZNF112, MRPS15, IL17C, CCT2, UPF2, RBX1, CACNG4, TUBB4A, RPS15A, SLC22A14, STIP1, TMEM65, MTOR, PSMB7, AIFM2, UNC5A, IL26, CLOCK, CASP3, CTSO, RAB3GAP2, CD59, ODAM, AXL, IL21, FGF22, TAF7, DVL2, BRSK2, HK2, SHMT1, PIK3CA, TBX3, SRSF10, AP1G2, ISY1, STN1, SH3GLB1, OR2T8, DAAM2, ATL3, TEKT5, PAX2, SOCS2, WNT11, PDPN, GTF2H1, CALU, BTG1, SCN3B, THBS1, POLK, TGFB2, DDX25, UTP4, KCNH1, PLD6, TRIM6, CEP43, GYS2, NDST1, CPSF3, OLA1, PLCB3, CAMK2B, PLCB1, RAC2, PRKN, ATP5MC1, FOS, PPP3CA, ZDHHC22, GK3, LYST, CCT3, PTGS1, MRPL23, GRIK1, LILRA6, MBD2, GPC1, PPP1R15B, PPP1R15A, GTF3C1, AGR2, NR1H2, ADAM10, SNX8, TRIM8, NDUFA2, ZNF470, H2AC15, FOXC1, PTPN6, EP300, ELP3, ADRA1D, CIRSR, FBL, MEF2A, MAD2L2, FGF10, NR1H3, WIPF3, RYR3, GPC4, PSMB6, SMAGP, S100A4, LPCAT1, PPME1, WHR1, SNX9, DCLRE1B, FMNL2, LRCH4, CEP290, STAT3, DMTF1, BTG4, SF3A1, NLRP12, RGS16, CLU, BRD4, PTK2B, RAC3, TBR1, NEDD4, TFPI2, AREG, PACSIN1, CBR1, TSSK2, PPP1CB, RGS14, STK33, ATP6V1G2, CD36, FYN, LRRC4, CRK, BHLHE41, PSMA8, NRP1, CCL14, MECOM, PPARA, ZNF423, HIPK3, SPSB3, BBS4, ACVR1C, MCF2, FKBP4, TNFRSF10C, TUT7, UBL5, CSF1R, AP2B1, PCNT, CAPN3, VRK2, ANXA7, HEY1, RFWD3, ERBB3, ROPN1L, COX17, PLA2G1B, GZMB, ELP1, RPS6KA5, PSMB5, WNT7A, F2R, NPNT, SIX3, LAMP3, ING4, SLITRK2, CASP7, IFNGR2, TBC1D10B, SERTAD3, CNBD2, IKBKG, PSMD10, NDUFA7, NCKAP1, CDK5R1, CAMKV, UBE2D1, LEFTY1, TNIK, CGNL1, NDUFV1, TYRO3, ALMS1, WNT16, COXFA4, CRB3, MRPS11, GBF1, KIF5B, UCHL1, SIPA1L3, SLC1A4, NRAS, THY1, P2RY1, BTG3, GHRL, LRRK2, LAT, GSTP1, ERCC1, PCTP, TMED10, STK36, PLCB4, TRAK1, SHARPIN, MAPK1, APC2, SHC4, SLC16A6, ITPR1, CDKN1A, SLC24A3, RPTOR, OPHN1, NEDD1, PDPK1, CANT1, MLLT3, PCSK1, DCTN1, LGI1, PTEN, FOXA2, CD69, CDH11, MASP2, CD82, YWHAZ, NDRG1, CETN2, PRKAG1, NFATC3, TNNI3, SLC17A9, PSMA6, PSMB3, MRPS7, FOXP3, CDC34, FLT3, TBC1D3C, TTK, SH2D6, TRPV5, TLR4, SNX17, RRP1B, ACTG1, IRAK1, CPN1, PSMB4, FLT3LG, ATP2C1, GSTO2, SRSF5, RAB8B, CHRND, CTTN, ZDHHC9, BIRC3, WAS, CNTN4, PPP2CA, FOXP2, PPARD, HYAL3, KCTD10, NR1I3, BID, SDCBP, P2RX4, RPS11, COL5A1, CCL13, TNF, IL2RB

Column: DataSheet_1.xlsx-Supplementary_file_1-Unnamed_121
Caption: R-packages limma (28) and clusterProfiler (29) respectively. The gene set libraries for GSEA ( **Supplementary File 1**)  Gene set library for GSEA  Click here for additional data file
Genes (330): GPR55, TRAF1, FGG, FGFR4, AP2M1, VLDLR, ADAM10, PPP2R2B, PARP1, GPSM1, JAK1, SHC1, NRXN3, EDAR, C1QBP, CASP4, ALYREF, PTGER3, GATB, ITGA6, MYLK4, CIB1, PACS1, GSTO1, GTF2H1, MAP3K2, CDC45, CCL13, SLC17A2, PRELID3A, AGGF1, NDUFA3, AURKA, HSPB6, CCL3, MYO9A, TRIM6, TNFRSF10B, ZDHHC8, PSMB6, FRK, GPD2, IFNB1, TAF5, CAPN7, SLC27A1, FLT3LG, PIK3R3, CD226, CRIP1, RAD50, BBC3, GRHL2, ATP2B2, RYR2, MAGI1, THBS1, MSRB2, TNF, ARHGEF12, PIK3R4, STEAP3, PSMB1, XIAP, NR1H2, EFNB1, CSF1, SLC8A3, SLC44A4, TNP1, KRAS, SNCG, SRSF11, UQCRB, DVL1, SLC25A28, TPM1, MRPL22, PACS2, FABP1, DDX23, CPT1A, RACK1, PSMD10, PELI1, IER3IP1, MT-ND4L, RIT2, PSMB2, H2AZ2, ELOB, USP10, AKR1C2, RUVBL2, AREL1, GEMIN2, NUFIP1, THPO, CDC25C, RPA1, STON2, ZNF595, IST1, OR4B1, IL33, SMPD1, NLRP14, ARPC2, ATP1A3, UBXN6, PSMB4, RHOT1, IL6ST, ZIC2, JAK3, LOXL1, PSMA7, ATP6V1G3, BTG1, EVC, HLA-DPB1, CDH2, NR1H3, H2AJ, NKRF, PINK1, SPTBN1, STK39, CSNK2A2, AMH, RELB, PRMT2, PLIN5, PAK2, AKAP17A, DDX43, PTGIR, HAND1, PPIH, ALK, CHMP4B, ZNF675, GABPA, CAMK1G, RNF41, DIP2A, HRAS, GRK1, FNIP1, PPP2CA, WAS, DDB1, MAP3K5, PLCB4, CTNNB1, CAMK2A, EP300, GPR65, MYLK3, RPS27A, GOSR1, DDR2, NRK, EPHB6, INHA, CNOT12, SLC4A4, TUT1, PSMA3, S100A9, FLCN, SAA1, HR, PPP2R2A, CD36, TRIM5, ZDHHC23, CHTOP, FGA, MRPS5, NDUFA1, WIPF3, HSPB1, TBC1D10C, TGFBI, SEMA3A, MEF2A, GGTLC1, RNF135, IKBKB, CASP12, MDM2, SYNE3, GCNT2, POU5F1, PTGER4, CXCL10, THOC2, LY6H, SH3PXD2B, FAS, WNT7A, DCC, ITGB5, IDE, MRPS12, GLRA1, DCTN1, ELP2, KCNQ1, RAP1A, TBC1D14, SMAD3, CFL1, NDUFA6, PIK3CD, EIF3H, MYBPHL, PTPRM, NUP153, RAB3GAP1, NCF1, IPPK, TLE5, ROBO1, CEMIP, EPHB3, NT5E, HAT1, HAUS2, HRC, PSMB8, RAC1, BTG3, TANK, SERP1, PLXNB1, PRKAG2, ADPRHL1, GPC3, PRDM16, TNFRSF10A, UPF1, TRIB2, CEP20, ZDHHC22, SYNE1, CACNG6, TMED7, DVL3, EPB41L4B, MYADM, PNMA2, RAB6B, UTP14A, IKBKG, CDK5, BRS3, TP53TG5, PITRM1, KCNH2, DEFB107A, RNF128, CEP164, THBS2, PLPPR4, IRAK3, PCDHB11, DLC1, RPS27L, MYLK2, INSL6, STAT3, SPINK5, CNR2, PLAGL2, WDR12, PTPN6, IL26, WNT1, ARHGAP1, MEF2C, AGO1, KMT5A, ADRB3, MED13, TVP23C, RPS6KA3, RPTOR, PLCB1, PDCD4, CCND1, SRSF1, CCT2, OR2T7, PPP3CB, NOG, PSMB7, NLRP3, PSMD13, AHSG, TARDBP, ERCC3, COL4A1, BTG2, APEX2, ZEB1, RICTOR, FOS, MIMS2, LIMD1, PLCB2, IDUA, RAB20, RYR3, NFIB, TTC8, PYGL, POLL, FADD, FOXP1, NRBP1, RAD51, PSMB3, RPS14, IGF1R, GABRR3, NFATC2, PICK1, PSMA5

Column: DataSheet_1.xlsx-Supplementary_file_1-Unnamed_122
Caption: R-packages limma (28) and clusterProfiler (29) respectively. The gene set libraries for GSEA ( **Supplementary File 1**)  Gene set library for GSEA  Click here for additional data file
Genes (328): SRSF2, NFATC1, MGARP, C1QA, MAT2B, FDPS, HMMR, MBD3, CABLES2, MRPL32, SKI, WAS, FRK, ERBB4, CBY1, ENPP1, OR2T6, ZNF230, KL, GALNT9, TLE1, NEDD4, DMD, PKLR, BMPR1B, NRK, RSL1D1, FLCN, JCHAIN, TGIF1, CASP10, MAVS, PSMB4, RIPK2, ADAP2, ATP5F1D, MYO9B, WWP1, CKS1B, PRP4K, PPP2R2A, PDCD7, GPRIN1, THBS1, MAP2K2, RILPL2, WASL, CCL11, PYM1, NOTUM, CSE1L, HOXD10, OCRL, H2BC1, SPSB2, VHL, FLT1, PSMD13, BCAS3, MAP4K4, DDX3X, INHBB, HNRNPA1, PSMB8, MYCN, KHDRBS3, TNF, CAST, MAPK7, PSMA4, ADRM1, FGF1, SLC16A3, ELP5, IFNB1, LRRC3, SERP2, PSMB2, ZDHHC23, PTHLH, TNFAIP3, EPCAM, EPO, CSNK2A1, GNLY, CACUL1, HMGN2, CTSL, PRKAG3, NLRP12, HRAS, MAP2K3, PIK3R2, GREM1, PPP2R1B, ITGAX, WFS1, GABRR3, S100A8, DVL2, POLG, PNMA1, MELK, ATP7A, GLRA2, ITGB2, IRAK1, DCC, NFIA, GLI1, WNT7B, PIK3R3, MEF2A, RANBP3, CMPK2, ACTR1A, PSMB7, PTGIS, UNC5C, ADAM9, GLG1, FGFR3, BICDL1, CHRM3, HBEGF, RAB6C, MDGA1, STK3, PLG, FOS, CHMP4A, DROSHA, KIT, THY1, LMAN1, DDC, PC, COL4A3, CCND3, HEYL, PIK3CD, GSTO1, CUL9, ZDHHC9, CASP8, BTG1, SLC24A2, MED12, PLAA, DDX41, GTF2H1, GATB, CD80, PTGER4, TBC1D3F, FSCN1, TRAK2, ANKRD27, TGFB1, OR8J3, TAF10, TNFRSF10A, GMPR2, BICD1, DKKL1, MRPS6, VTN, HBS1L, CEP250, RAB40B, UBL5, FAS, CHUK, NR1H3, CAMK2D, SKP1, CTNNB1, HEY2, IKBKB, EFS, IL17B, SPSB1, DDX25, TRIP10, CLDN7, RPS27A, SH3PXD2A, MT-ND4L, SNX18, DSCAML1, ATP5F1B, CCL3, CNPY2, DYNC1I2, PSMB5, HDAC4, PSMD12, CACYBP, LRRK2, LOXL2, SLC22A15, MAPK9, NCBP2, GDF15, SNRPG, SYMPK, CIB1, IL6, BTG2, FLT3LG, CDK9, RPS6KA4, MTSS2, GPER1, ABCC11, AKR1B1, GAPDHS, NLRP11, RGS16, NPTN, CNR1, PCNT, GABRE, PRSS37, PICALM, TBX3, AMBRA1, EPOP, NIBAN2, CD86, COX6B1, SNX17, BARD1, PARK7, RAB9B, BAK1, HSDL2, BTNL9, SLC44A5, ERBB2, PF4, TRIM24, ARHGEF11, ASB13, RAD52, PSMB1, NR1H2, WNT1, PCDHB10, XIAP, EIF3C, WNT11, SORBS2, RAF1, RAB25, NOP53, MAGI2, BCAR1, SMN1, GPC1, FICD, MBTPS1, JAK1, ZNF436, RYR2, UFD1, PDE4B, USP1, RNF31, AP3S1, DGKG, SLC25A27, UBE2V1, RAC1, CTTN, ROBO2, CAMK2N1, SYVN1, TERT, TUBA1A, CCL19, TSR1, RPA4, FADD, SLC1A4, GSTA3, GDF10, LMO3, MPP4, NDRG3, PSMA6, PRMT1, WNT2, TP53I11, GTF2H3, LPCAT1, ATP1A2, SYNE2, HRH2, ITGA2B, SMARCD3, CHID1, PAK1, CSNK1G3, ADRA1B, PACSIN1, CAPN1, ZNF239, F2, TENM1, FOXN4, PTPN4, PHLDB1, BCL2L11, INS, ZNF43, SHC2, PLPPR5, AARS1, DYSF, NDUFA2, SNX9, MAPK1, FMR1, U2AF2, KBTBD8, HTRA2, AEBP1

Column: DataSheet_1.xlsx-Supplementary_file_1-Unnamed_123
Caption: R-packages limma (28) and clusterProfiler (29) respectively. The gene set libraries for GSEA ( **Supplementary File 1**)  Gene set library for GSEA  Click here for additional data file
Genes (310): CTSK, DYNLL2, AGA, PSMB3, APEX1, SHC1, RFNG, WWP2, CST11, CLTC, FAS, MBD1, RRP1B, GSK3B, MC2R, ZDHHC2, F2R, SCG3, GREM1, CSF3R, PRL, JAK2, SGCZ, RELA, CAMK1D, NUMB, IL26, DDC, WNT2, GABRG3, AVP, WNT3, C1R, ATP1A1, INHBE, ZDHHC23, POFUT1, USH1C, TMT1A, UNC5A, CD82, HMGB1, TMED7, CELSR2, STK4, GAS6, CCND2, LBP, NFKB1, AXL, PSMA7, INTS12, MAPK9, EIF4A3, GPC3, PYCARD, RAC1, INS, MOCS3, SYCP1, NDUFA1, SREBF1, DYNC1I1, PPARA, NCOR1, GTF2H4, NCBP1, WNT7A, HYLS1, MRPL23, PRNP, CTCF, SLC24A5, ARHGAP6, EEF2, TANK, HCK, CREB3, KIDINS220, CLASP1, PSMA1, PCP4, TUBA1A, ATRAID, EGFR, RYR1, ELP6, IL11RA, SLC1A2, PELI3, CAMKK2, PCLO, SEMA4D, RACK1, PIK3R2, RTN4R, SLC27A2, TGFB1, ADIPOQ, YWHAQ, CD55, MYT1L, UCP2, KTN1, PIGW, TAF9, NGF, SRSF6, PSMB1, MID1IP1, GTF2H2C, RLIM, BNIP3L, COX6B2, SEMA5A, BMPR2, REV3L, ADAP1, RIPK1, MAT2A, PTEN, PDF, MT-ATP6, CAMK2G, TMED6, JAK3, RAC2, RSPO1, DLC1, KLF2, LOXL3, NLRP10, ITPR3, TIMP1, BNIP3, HEY1, MRPL44, DNMBP, UFD1, LYAR, GRK2, RIPK2, NLRP1, CLDN6, DAB2IP, ATP1A2, ACTR3, LTK, TNIP2, PLCB3, ERCC4, WT1, RHOT2, STRAP, EP300, MRPS11, NR1H2, PSMB7, NDUFA5, FYN, CHD1L, TTN, FGB, CCL1, KIT, CHRM1, CASP1, HYAL2, RYR3, ALDH1A2, SRSF1, MKNK1, CSNK1G2, CASR, SAMD9L, ELOVL1, HCN1, RPS13, DBNL, PLXNB2, TMEM250, MED15, NFRKB, LRRTM1, VTN, SQSTM1, ATP5MC3, KIF14, ZNF683, S100A4, CCND3, F2, CD40, CACTIN, MAP2K3, SNX11, OR13C8, HRAS, PTGER4, MBTPS2, HYPK, PPM1E, CDC50A, KIF22, RSRC1, SAA1, ADAR, CD86, DGKH, PIK3CD, TAOK2, RPS5, PIK3CG, MAPK8, MYOC, NDUFV3, PPP3CC, CD46, PLCB4, PDPK1, TRIP12, ATF6B, SIRT1, NIFK, STON1, DGKE, IRAK1, ADRA1A, ITGB8, SLC4A7, ADAMTSL4, MAP3K3, HDAC3, SNX15, RPLP0, PRPS1, PSMA2, FAM50A, MSX1, RAB11A, SLC44A2, NR1H4, SLK, PINK1, CHRNE, MLXIPL, TNF, CUX2, SPTA1, STX8, CDH15, PSMD12, CNTN1, DUSP18, JCAD, SLC17A3, PSMA4, HAND1, SLC1A5, RAF1, ARHGAP5, TRAF3, GABRR2, LEFTY2, WNT4, AURKA, AJUBA, CA2, CWC15, DDX42, CABP1, FGFR2, PYGB, PSMB5, SPHKAP, OR5T3, CASP8, TRIB3, BTG1, CCNE2, PSMB8, TAF4, IL17F, LMX1B, ZNF45, ATP5F1B, CAMK2A, POU4F1, TIAM1, SMAD3, ERBB3, PTGS2, BRD7, OR8J2, CDC73, PAK2, SUDS3, PALS1, AKR1C1, NECTIN4, PRAME, PSMB6, IL36R, RANBP2, TRIM54, JPH1, NTF3, WASL, RPS6KA6, MRPS9

Column: DataSheet_1.xlsx-Supplementary_file_1-Unnamed_124
Caption: R-packages limma (28) and clusterProfiler (29) respectively. The gene set libraries for GSEA ( **Supplementary File 1**)  Gene set library for GSEA  Click here for additional data file
Genes (312): ACTR2, REST, SULF1, SPN, SPIRE2, SRSF2, FNIP1, KLF4, CLEC9A, RAB14, NUP155, SOCS4, NEDD4, TIAM1, SRC, EIF4E, SNRNP25, PAK2, KRAS, IL22, JPH2, ACTC1, FASTKD4, TMEM64, AGA, PSMB3, KIN, LEFTY2, TASP1, PIAS1, SMAD3, RPS27A, PSMA8, PTPRK, MTDH, MAPRE3, MAPKAPK5, MYD88, UBE2V1, RANBP1, SREBF2, IGHMBP2, PSMB2, TMSB4X, SNX6, LIMD1, TRAT1, RPLP2, SAMD4B, PRDM12, EBAG9, NR1H4, CDC42, CAPN3, CLEC4A, PIK3CD, CCDC62, TRAF2, MT-ND4L, MACROH2A2, RAB8A, IRGM, FBXO7, RELA, CCL3L1, ATP5F1B, AHSG, S100A7, MAP2K1, NDUFAB1, PAK1, RIGI, WDR1, PPP2CB, PLOD2, GSK3B, PPP2R2A, GTF2F1, RHOBTB1, STAP1, PKD1, RNF126, FETUB, HEYL, WNT7A, MAP3K3, TYRO3, FLT3, GRK4, PDLIM3, CCND2, TBCK, LMAN2, ELP3, PHIP, NUDT2, PPRC1, POU4F2, WNT8B, PPARG, ZNF350, DTL, ELP4, COL4A2, TLR2, CUL7, SLC25A24, TULP2, CNTN4, TGFB2, PLA2G10, SP1, MAP1S, SRSF10, TBX5, ALAS1, TNFRSF11A, CCND3, ERCC8, SHC1, GFRA2, ZNF432, JARID2, IGFBP3, RET, CXCL16, SAMM50, XAB2, TCTN3, IQGAP1, SPTY2D1, JAK2, MDH2, ADCYAP1, ARHGAP35, TMED4, AGRN, S100A9, MAPK3, IKBKB, DRD2, OR5T2, MALT1, IRAG2, TCF7L2, CLDN5, PPM1F, SPP1, BCAP31, TAF3, LMX1A, AGR2, TUT4, DGKD, SGSM3, CAMK2B, IBSP, RNF138, GABRR2, ZDHHC2, ADRA2C, GCNT2, PPP1CC, HRH1, HBEGF, OR2T5, STAT4, FGF21, GABRG2, CASP3, CASP2, CSF1R, FAS, RPS2, NEK7, USH1C, DVL3, RAC2, SPTBN1, PSMB4, TRIM40, AGPAT1, HDAC6, POLR1H, FADS1, HTR2B, INS, SLC9A1, PRAME, FGF19, MED12, BICD1, TBCD, FBN1, MRPS5, HRAS, TNFRSF10D, PTPRM, SART3, TNIP3, PTGER1, PLVAP, RIPK1, ARHGDIB, CSF3, SLC1A5, UBA52, IKBKG, GABRD, ATP10A, NKX6-1, FLNB, AOX1, NPY, TSR3, PCNT, PKP1, TSEN54, MAP1B, AP5B1, SPOCK1, GRK5, MSH2, CREB1, GCNT3, BUB3, TGFBR1, PRKAG2, UPF1, CAMK2A, RPA2, STAB1, RFWD3, GLRA3, PRMT5, DAB2IP, RABIF, PSMA3, USP8, SEMA5A, PPFIA4, PDCD4, CHSY3, SLC44A3, SCNN1A, GHRL, FKBP1A, CAMK2D, WDR18, ANO6, TBC1D3G, TRIP11, RPL37A, MYLK2, CACNG2, ARNT, TANK, MAGI2, PAPSS2, LEFTY1, NECTIN3, ASIC5, COX7A2, SCARB2, MDFI, WNT4, MAP3K7, AP3S2, RNF41, CLU, WASL, SMAD2, CECR2, PDE6B, CD81, PSMB1, PSMB5, WNT3, ERBB2, GTF2H2, MAP4K1, FGF7, ACTR1A, TOR2A, ATG101, PSMA4, WWP2, OR8J1, FOS, U2AF1, UBE2V2, PPP3CC, MAPK9, PVR, EDNRB, TAF9, CTCF, FBLN5, H4C16, TGFB3, LDB1, PSMA5, RABL2B, SPAST, RNF31, HAUS8, RIPOR1, NFRKB, MFF, NR1H3, WTIP, NLRP9

Column: DataSheet_1.xlsx-Supplementary_file_1-Unnamed_125
Caption: R-packages limma (28) and clusterProfiler (29) respectively. The gene set libraries for GSEA ( **Supplementary File 1**)  Gene set library for GSEA  Click here for additional data file
Genes (309): MAP3K1, WARS1, UMOD, HEATR1, TENT4A, PSMA2, POU5F1, RPL13A, DPAGT1, WDFY2, SOCS3, KLHL20, CHCHD4, KARS1, PYCARD, IDH1, AADAT, PARP1, CCND1, AMH, SART1, USO1, RHEB, KIF5A, MRPS12, BUB1, ZNF675, PODN, AIFM1, TRAK1, WNT11, TBC1D23, HRAS, ZNF41, EML1, TLE5, PYGL, NEK7, ZDHHC3, PAK4, WNT7A, FOS, TANK, KIF23, NEDD4, TRIM37, ZNF471, WNT7B, TBC1D3D, MECP2, ABL1, NRBP2, CHERP, WNT4, CDC50B, PTPN2, COXFA4, PPP1R15A, TBX5, NRAS, GPNMB, CTNNB1, ARFRP1, NFKB1, ZNF568, BRCA1, PQBP1, RAB21, CCL19, AP1M2, SLC39A8, PTGS1, CCND2, CREBL2, HSP90B1, CHSY1, AURKB, TGFB1, GFRA1, MAPKAPK2, ARHGAP4, OR2T4, SCUBE3, SLC22A31, ROBO1, MAPK8, RNF122, CAMK2B, PTK2B, FLT4, NPM1, TLE2, RAF1, ADIPOQ, RAB6C, SLC38A1, SRSF7, WAS, RPS3, FST, ATP2A2, TRIP13, ADRB2, NLRC4, DAPK2, TIAM2, VCL, GABRR1, VAPA, IKBKG, DRC2, GHSR, SORBS1, GTF2H3, FYN, SRSF11, CHAD, RNF139, HCLS1, ACAP3, AGO2, RANBP2, SOCS2, TTK, NOTCH1, CCNT2, AHR, AGPAT2, CNTN1, PPP2CA, PTGS2, MYLK3, ERCC2, XDH, FLNC, CHRM2, NTRK2, CMTR1, FADD, CDKN2C, MRPL51, PIWIL2, NUDT5, STING1, NLRP7, SLC8A1, ATP1A1, TTC28, MAP3K4, CCL7, RPTOR, MPZL1, RARB, CAPN9, CD300A, CSF2, AREG, TMT1A, MIXL1, PSMB4, PSMB6, PLCB4, FCGR1A, HAVCR2, AGPAT1, BBOF1, BBS9, NEDD1, FAM3C, CXCL17, PTGER2, PLCB2, RASGRF1, ERBB4, RPS6KA5, PLCB1, STAT1, SPTB, CAPZB, LARS1, MRPL32, CLASP2, PIK3R3, TOR1A, HSP90AA1, ROCK1, ENSA, ABLIM1, F5, LAMC2, CLDN4, ROCK2, MGAT5, DDB2, CCNE1, PPM1G, KRAS, AVP, CKS2, CADM1, SHC1, PPARG, XIAP, CHM, SLC1A4, MKNK2, IFNB1, MAPK3, SMAD4, SLIT3, FOLR1, OR10G3, PIK3CG, FBXO10, RLIM, WWP1, PSMA5, SCG5, SPIRE1, FCER1G, FGG, MET, SLC24A4, CASP9, SNX12, ABHD3, PER3, DAB2IP, CAPRIN1, JAK3, ADAM10, KIF24, LGR4, FRZB, PRKAG3, ZFAND6, OR5T1, HLA-DQA2, LGR6, PAK1, ADRA2B, SERPINC1, BNIP3L, PSMD14, RYBP, FGFR1, PITRM1, NOG, SLC17A4, STAB2, COX6B1, CSF1, RPF1, HAUS8, NOL9, EGFR, SPR, ITPR1, CNTRL, FHL2, FOXN3, TSPAN4, TCF7L2, PRKAG1, MED14, NUP42, COXFA4L2, ARPC5, ATP6V1G1, RNF181, TNFRSF18, IL6, GNB5, ELP4, ERBIN, NECTIN2, ATP5MC1, ASH2L, RPA3, PPP1CC, PGLYRP1, ROR2, SCD5, TAF2, TRAF1, ILK, TIMP3, AKR1C4, ELAVL4, BAK1, TIPE3, CTSH, MRPL37, ATP6V0C, STOML2, TRIB1, GUSB, TAOK3, ZDHHC16, DCDC2, PARK7, GRK3, NR1H3, PAK5, MAPK9, STK24, TSR1, TLL1, CAMK2D

Column: DataSheet_1.xlsx-Supplementary_file_1-Unnamed_126
Caption: R-packages limma (28) and clusterProfiler (29) respectively. The gene set libraries for GSEA ( **Supplementary File 1**)  Gene set library for GSEA  Click here for additional data file
Genes (315): PTK2B, COMP, PIK3R6, TRIB3, LGR5, ZNF470, RHOBTB2, SHH, TMEM231, TMEM138, GTF2H2, CDH1, FOS, ITGB3, TSPAN31, ATXN1, RCE1, TSEN2, HDLBP, CASP3, CARD14, DAB2IP, CD276, CCN1, MAPK1, FYN, FLT3LG, PRKAG1, AHSG, PSMB3, TGFBR2, MET, MYRF, S100B, WNT7B, PTBP1, TMED4, NFKB2, HSP90AB1, CUL3, CHPF2, ASXL1, COL4A5, SLK, IKBKB, CLCN1, PSMA3, PPP2R2D, GTF2H1, RARA, TNFRSF4, ATP2C1, CCKAR, BBS7, EPHB1, OR10G2, PRMT1, KLK3, EIF3A, MAD2L2, BID, COX6A1, CKAP5, TMED5, MAPK9, CIITA, PCDH7, TAF1, CACYBP, ITGB2, LRRC4, CD44, TERT, SH3BP4, YBX2, ATP2C2, CDKN1B, SRC, TGFB2, RAB31, SLC44A1, DVL1, PICK1, FGFR1, MYLK3, MYBBP1A, TMEM176A, PSMD14, DDB2, KLK8, MRPL52, SIX1, DLC1, BRK1, CEP152, CD164, ZDHHC3, IGFBP2, RIGI, FGF20, CCNT1, SNRPA1, JAK2, INSM1, ATXN10, DENND2B, PLEK, ARHGEF12, ASGR1, TNF, SRFBP1, SSH3, RPLP0, SLC17A3, PDGFRB, PROS1, ROR1, USF3, SCAMP5, ADIPOQ, PSMA5, CLASP2, NUCLEOLIN, TIMELESS, PDE4B, RAB5A, RPF2, RGS16, SPSB1, NPAS1, EML6, RAC1, PLCB4, AGA, GSN, RAB40C, CHSY1, CALB1, CASTOR2, PSMB1, ZNF229, TCF7L2, ITGA1, TRIP12, PPP2R2B, MEIS1, TCF7L1, CXCR4, PRKN, TRIM32, PIGW, ENSA, TMED6, MAPRE2, DVL3, FCHO2, CCND1, WNT5A, GFRA4, TSPAN9, MAPK8, OLR1, CTCF, MYD88, RAB22A, DMBT1, NEUROG1, TAF6, BGN, STK25, CEP290, PHLDA2, F2, ADAM8, CYBB, CPSF6, IL33, MRPL30, CIB1, PPP2CB, ZFP36L1, LAMTOR1, TGFA, FKBP8, MAN1C1, PABPC4, RAC2, PPP1R13B, RPLP1, UROS, PRAME, HGF, ATP5PD, IL20, SENP7, EFNB3, MC4R, RAMP1, FKBP1A, CSNK2A2, HARS2, RAP1GDS1, LRRTM4, LRRC15, GGA2, PLCB3, SLURP1, INHBA, GTF2F2, NDUFAB1, PTH, SNRPE, HR, HCN2, CSF1, ADRA2A, POGLUT1, FCGR1A, PAG1, MRPL35, ARHGAP8, ARRB2, LRRC14, HIPK3, NDUFA3, DDIT4, ODF2, PSMB7, PTGER3, DUSP19, KIF16B, NPY, ATP6V0D2, IKBKG, SPPL3, PSMA1, GRM1, RPS6KB1, LRRK2, STK3, INTS10, SLC17A5, UBE4B, HOXC10, TXNL4A, HMGCR, CCL3, HRAS, CRLF3, SNX12, SAR1B, SPP1, GPNMB, EFR3B, GALNT11, NOL3, RIT2, PTTG1, CCR7, GDF10, FEM1A, ATP6V0B, WNT1, SLC24A1, DDIT3, ABI1, PPARG, PRTN3, RPS3A, SLC25A29, UQCRH, RIPK2, GTF2H4, NLRP8, ELOVL5, ANGPT2, MADCAM1, PDE6A, COX6B2, PRKAG3, TRA2A, USP8, PLXND1, CDC42, GUK1, PLD2, ARRB1, FCN1, FOXN2, UTP6, STAT1, ATP2B4, OR2T3, ERBB2, ROCK2, BRD7, PENK, UBE4A, CCL18, PELI3, SLC22A16, PTGS2, EIF2B5, NTF3, PAK1, MOG, HNF4A, TRIP13, GPR62, FMOD, MLYCD, RELN, ARCN1, AGPAT2, STUB1

Column: DataSheet_1.xlsx-Supplementary_file_1-Unnamed_127
Caption: R-packages limma (28) and clusterProfiler (29) respectively. The gene set libraries for GSEA ( **Supplementary File 1**)  Gene set library for GSEA  Click here for additional data file
Genes (302): LRRC19, PTPRJ, SCG3, COPS5, KIF27, ANKRD1, CDC37, CTNNB1, CD160, TNP2, NDUFA2, CTSG, CASP9, RPA1, PIK3R2, RAB9A, SH3BP5, TNF, CALB2, AGGF1, NPAS2, ZFYVE27, SCD, KIF22, CACTIN, SSH2, CD59, ARF6, STK39, ARF4, FEN1, RPS6KA4, PSMB4, CC2D2A, CTLA4, RACK1, REEP1, ACAP2, FGFR4, TRADD, PIGZ, SACK1H, SPAG1, H2AC8, NRAS, ABI2, DVL1, TWNK, SNRPB, ELMOD1, PSMA1, RSU1, HAND1, PDGFRA, FCGR1A, STAT2, CIRBP, PAK2, NBN, HAND2, H2BC21, PRMT5, TBXA2R, NLRP5, MRPS9, PPT2, PSMA8, SOCS7, ADORA1, FOXO3, PDPN, SCARB1, RPL18A, LRRK2, PTPN1, LGR4, CST8, MECP2, ZNF227, DDRGK1, AKAP17A, RBBP4, DGKH, F7, PSMA6, COXFA4L2, ZDHHC4, SNX6, FYN, RPLP0, PPIL1, TTC38, SLC16A7, PSMA2, CHRNB3, PIK3R5, EGFR, PUF60, GEMIN5, CDC37L1, MED10, JAK1, SDHAF2, CCL3, HRAS, CLEC9A, PLD1, SLC17A9, COX5A, PPP2R2B, BORA, PPP2R2A, OR2T2, PGLYRP1, TRAT1, SC5D, SIAH1, TCF7L1, CASP12, GSN, COP1, TNC, SUDS3, APC2, ARHGEF10, VEZF1, LAMTOR1, RYR3, BCL2L13, ATP5MC2, TRIM32, RYR1, ARHGAP5, CASTOR1, TMED3, HDAC1, PLXNC1, PPP2R2C, VWF, ROS1, LDLR, PARP2, ZBTB18, KRAS, DRD3, STK26, FRK, DENND5A, OR11H7, IKBKB, MAPK7, CCKAR, NDRG4, SAMD4A, HLA-DQA1, DGKD, DBH, TRAF6, MADD, NCOA1, ZNF219, TBX5, UBE2V2, SLC25A20, TCIRG1, EFTUD2, PPARD, PIK3CD, CTSD, CEP57, MRPL36, KANK1, SCUBE1, PTGER4, HSPB1, FCHO1, DVL2, CHRND, NR1H4, EP300, GTF2H2, IL21, COL4A4, STK3, NLRP3, HGS, IKBKG, GTF2H3, USP7, RFTN1, SMAD2, GFRA3, PLXNB2, GRM1, DYNC1H1, CRB3, SHISA6, AUTS2, VAC14, EPB41, TTC3, PAX8, PIK3R3, APIP, CLIP3, FRRS1L, GBA1, RAB35, ATN1, PSMB2, DUSP16, SYVN1, KNG1, CD274, IDH3G, PAK6, RPS27A, MAGT1, TRAF3, NDUFAB1, DGKA, OSBPL7, ATP2C1, GOT2, CIC, PSMB3, PAK4, PTPN6, ANAPC5, GCFC2, POSTN, TLR4, ECT2, CXCL14, PGM3, GREM2, SLIT2, FGF21, SIGIRR, NFKB1, WNT2, CHRNG, CUL2, NGF, PKD1, PPP1R12A, CLDN7, TRIP10, SOSTDC1, MAP4, PARP4, RAB13, NPAS1, CCL5, CCL17, INHA, CKS2, ANGPT1, CD38, RAB8A, SSH1, MAPK3, MAPK1, TBC1D3E, WBP11, HSP90AB1, UTP4, C1S, ENPP1, STK4, RPLP2, DGKB, SLC1A5, PLCB2, IL1RAP, RAB5B, ATXN2, IL1A, INTS11, INS, NOTCH2, MRRF, OR10G4, NTRK3, SNX10, AKAP13, TENM2, CEP152, PPP2CA, FAM161A, GNMT, ENC1, KCNQ2, DDB1, ADAM17, COL4A1, H2BC9, BEST1, STC2, MAPK8, PTPRZ1, CELSR2

Column: DataSheet_1.xlsx-Supplementary_file_1-Unnamed_128
Caption: R-packages limma (28) and clusterProfiler (29) respectively. The gene set libraries for GSEA ( **Supplementary File 1**)  Gene set library for GSEA  Click here for additional data file
Genes (299): GPR61, RANBP9, TNR, RIOK1, BIRC5, SLC8A1, BCL2L1, METTL14, CRB2, CIRSR, FBXO43, PARP2, NUDT16, CREB3, RAMP2, SLC22A17, BEST1, MAP2K2, AUNIP, PIK3R2, SMG1, FURIN, WNT7A, ADRB1, CDK2AP1, DLC1, FOXA2, KDM8, TMED2, PYGM, KHSRP, PIAS2, PSMB7, UBE4B, IKBKB, RAB8A, PEA15, PLCB1, MBD1, TNKS2, HLA-DPA1, DACT3, CTSH, DGKG, PTRH2, TLE1, LRRTM3, EFNB2, SMG5, PPP2R2A, USP30, BNIP3, FGF20, BCL6, SDCBP, ARHGAP11B, TMED5, APC2, AGPAT3, TLE2, FEN1, CAMK1D, RAB17, TBC1D3K, UBA52, PINK1, ZNF674, PCSK1, ANGPT4, EPHB3, PSMB8, ARID5B, RSPO1, RAC1, EP300, EFR3A, FLNB, LIMD1, CDKN1A, ENPP3, PSMB2, EPHB6, TSPAN7, CASP1, ZNF43, ATP5PD, SETD9, ZNF589, FOXO4, OR51M1, PRSS21, PLAUR, RAB26, NPAS1, COL4A6, CANT1, IRAK1, DYNC1I2, RAB9B, DGKA, CCL19, GNRHR, WT1, OLR1, PIN1, CAMP, CRTAM, CHUK, MAP2, IFT20, NOP16, PSMB4, COXFA4L2, EPPIN, NEDD4, C5AR1, SMAD3, MCL1, TGFB3, BECN1, MPC1, AP3D1, PPIE, PSMB1, NDUFA12, GADL1, RPLP1, PAK5, PPP3CA, GTF2H4, PAK1, NFKB2, SOST, PSMA8, FARP1, H2AC12, RAB9A, SNRPA, PSMA3, AP4M1, NINL, PFDN6, PHF7, LRRK2, FGFR3, AKR1C3, TERF2, PPP1R12B, CUL1, ADSL, WNT11, SPPL3, MTDH, PAK2, ERCC3, CSE1L, SASH1, CCL16, CLDN9, SNRPN, CD40LG, MSX1, PCSK9, FBLN1, RYBP, NGRN, NRP1, RBL1, STK11, TRA2B, LILRA2, MYBBP1A, MTOR, ZBTB17, MAP3K7, CTNNB1, MLH1, EIF2B4, WASL, IGF2BP2, STK4, PLCB4, ERBB2, SLC30A1, RRP7A, EGFR, NCAM2, UBE2O, HNF4A, UBXN10, MRPL34, MAPKAPK3, GLRA1, STAC3, OR13C9, ACTC1, TAF3, ZFP36, PDPN, IST1, VPS35, GCNT4, IL34, BDNF, TEAD1, PAK3, FYN, LRTM1, SNX1, GHSR, OSBPL1A, CHRNB2, COL17A1, KIFC3, NCK1, PIK3CD, PSMA2, PKN1, MT-ND2, FKBP1A, SSH2, IGFBP4, YKT6, SCD5, THOC2, EPB41L4A, EIF4G1, MAPK3, HGF, UTP3, RAB35, ADAM17, ATP2A3, EEA1, NDC80, IDH1, FGF22, DEFB114, HMGXB4, BID, CELSR1, MAP3K8, RPLP2, CXCL16, MAGOHB, RAF1, NDUFA1, TRIM25, ATP6V1G2, MAPK9, ETAA1, ICOS, SLC9A1, ZNF224, CXCL14, STIL, HDAC1, CIB1, KCNK4, CD34, SGSM2, EPCAM, JAK2, SGPP2, CD3G, PES1, UBE2V1, PSMA7, TSSK3, NOS1, MAPRE1, SDHAF2, CYBA, INHBA, NOC4L, USP6, RBX1, WNT8A, RAB6A, GTF2H5, GTF2H3, ATP5F1E, COL19A1, URI1, NLRP6, F5, UPP1, TRAF7, TIMP1, GOT1, CAPN3, PLVAP, NCOA6, DAB2IP, COL4A3, CCL2, LTBR, TJP2, TNF

Column: DataSheet_1.xlsx-Supplementary_file_1-Unnamed_129
Caption: R-packages limma (28) and clusterProfiler (29) respectively. The gene set libraries for GSEA ( **Supplementary File 1**)  Gene set library for GSEA  Click here for additional data file
Genes (292): PACS1, CXCR6, FEN1, NDUFA13, NR6A1, G6PC1, BNIP3, CXCR2, VDAC3, SWAP70, STAT3, PSMA8, PSMA1, CLIP1, NPAS3, BBS5, WNT3A, FBXO24, ASXL1, PLCB2, MRAS, TEAD2, HLA-DOB, BIRC6, YARS1, IGFBP3, EP300, PCSK5, CD3E, AGL, CCL18, TMEM17, SMYD2, SPPL3, MT-ND1, GABRQ, EIF5B, CDK5R1, CLOCK, CD80, APC2, SDF2, CHUK, EDNRA, CDKN1A, HAS2, OR2T1, GPER1, RAC1, SCUBE3, ESRRA, SRSF3, SOCS6, TFCP2L1, DLG1, SLC25A22, EIF4G3, PIK3CD, CASP7, PAPSS2, FOXO3, TWSG1, GTF2H4, FBXW5, GSN, H2AC11, MAP3K7, PSMA4, WWP2, ZNF217, AKR1B1, SRGAP3, IGF2BP1, DAAM2, RPL37A, CTSG, NDRG2, USP1, ZDHHC5, FOS, ACMSD, RBBP7, ESRRB, MAP3K9, NCF4, TDRD7, PRKAG1, ZNRF4, RELN, CDKN2B, ALS2CL, RPS6KA4, PSMB7, MED24, FGF18, SIGIRR, ZNF431, HRAS, DNER, TBX1, GABPA, ADAM15, HK2, TAOK1, USP5, ZNF226, NPAS2, PDZD11, GTF2H5, RPRD1B, ZNF587, ATP2A2, PGLYRP2, CTSF, SVIP, DDIT3, LAMTOR2, LLGL1, NLRP3, RGS20, PSMA3, RMI1, CCN1, PPP3CA, CCL4L1, SRC, TRAF2, PIN1, HIF3A, ZDHHC19, IRS1, CDH1, ARIH2, RAB6A, TAF9, CAPZA2, BRMS1, RPS9, NDRG4, DUSP11, MRPS16, CDKN2A, OR11H7, IGFBP2, LCMT1, PLA2G1B, CSF2, ACVR1C, WTIP, BTN1A1, FBXO34, KIF13A, SLC39A6, KIF25, WNT5A, MAPK3, PINK1, CEP131, NTF3, CXCL8, ITGB3, CCL3, ZFP36L1, ZNF45, TP53I3, LAMTOR3, KCNQ3, COX15, SRSF9, COL6A3, TBC1D3H, MIX23, CCND1, PAK1, PPIL3, SMN1, BIRC5, F8, TFF2, RAB24, ZPR1, PSMB2, PTPN11, RFWD3, ERP29, GOT2, MAPK8, TNFSF8, LDLR, HDAC2, FOXN1, SNX11, FGF23, CCL19, CAMK2G, F5, KCNH2, RICTOR, THOC1, SNRPB2, OGG1, TGFB3, PPP1CA, TJP2, PPP3CB, FLT1, NDRG1, RPLP0, EGFR, THY1, KSR2, ERI1, RNF139, CAMK2A, CCR7, CASP1, CHMP4C, RNF11, MAPK1, CLDN8, PRDM4, TLE1, PTH, PAK6, AKAP12, TMED1, HMGN5, PDE6B, RANBP3, USP11, CEP57, MAP2K2, WNT6, STK39, PDE6D, INSM1, ECT2, EPHA8, MAGI2, RRP1B, SHH, DOCK7, IKBKG, ATP6V1G3, STUB1, EPHB2, GRK7, ZNF219, IFT70A, PDPK1, UBE3A, VLDLR, SH3D19, TIMP2, FGFR1, APCS, DAB2IP, SEMA4D, NINL, CAPN3, ITCH, MYOC, GEM, CIC, SPIN1, RP1L1, ITGA5, PLCB3, TP53, FSTL3, TJP1, PSMB8, ADM2, PLD4, TGFB1, HEATR1, FPR1, PHF3, MTM1, PPARG, DROSHA, MAP3K1, HAND2, DVL3, BDKRB1, TRMT112, NELL2, KLF4, COL4A2, ERC1, AMIGO1, MYRF
